Paper: PMC4831693
Source: Rummagene, which extracts columns of genes from supplementary tables. Genes are given as human symbols even where the study used another organism, and not in the table's order.

Column: pone.0153611.s003.docx-0-S1_Table_Information_on_the_42_SNPs_included_in_this_study_The_individual_SNPs_are_sorted_by_refSNP_rs_number_and_grouped_according_to_their_associated_trait_2
Caption: consistently associated with BMI, WC or WHRBMI at genome-wide significance levels in GWAS [21–33] (**S1 Table**)  Information on the 42 SNPs included in this study.(DOCX)  Click here for additional data file
Genes (33): SLC39A8, VEGFA, KCTD15, FAIM2, MTCH2, GRB14, LY86, RSPO3, SEC16B, PRKD1, DNAJC27, RPL27A, GPRC5B, PTBP2, FTO, NPC1, ADAMTS9, TRA2B, NRXN3, MAF, MAP2K5, GNPDA2, HOXC13, LYPLAL1, QPCTL, NFE2L3, MC4R, TNNI3K, TMEM160, CPEB4, NEGR1, NUDT3, LINGO2
